Gene lists read by software from the paper's tables and supplementary files (Rummagene). Names were converted to human gene symbols, whatever the organism studied; row order is not kept.

Genes (8): RUNX1T1, SAT1, BACE1, FGF21, UCP1, PDE1B, IGF2, ADIPOQ
Column: cells-10-03342.nxml--Target

Paper: PMC8699244
